Paper: PMC7870078
Gene lists read by software from the paper's tables and supplementary files (Rummagene). Names were converted to human gene symbols, whatever the organism studied; row order is not kept.

Column: pone.0245494.s011.xlsx-DEGs_amino_acids-Unnamed_0
Caption: gene142, were up-regulated under cold stress and more highly expressed in L7 (Fig 3B, **S2 Dataset**)  (XLSX)  Click here for additional data file
Genes (6): AASS, AGXT, ALDH18A1, AMD1, SAT1, TAT
